Paper: PMC8606636
Source: Rummagene, which extracts columns of genes from supplementary tables. Genes are given as human symbols even where the study used another organism, and not in the table's order.

Column: Table2.XLS-Table_S2-Unnamed_2
Caption: Click here for additional data file
Genes (27): VSIR BACH2 CCL5 IFNG CD83 EVI2B PDCD1 CD8A PMCH GPR146 CXCL10 DDX4 BTLA HLA-E CD40 CCL17 PRF1 KLRC1 IDO1 CD2 CMA1 CCL16 CLEC4C B2M ITM2C CD4 IL12RB2

Column: Table2.XLS-Table_S2-Unnamed_3
Caption: Click here for additional data file
Genes (25): SELP BANK1 TBX21 TMPRSS6 IFIT1 CD19 GZMA KLRF1 HSD17B11 TPO CD68 CXCL13 CD58 HLA-A CD226 CXCR3 CD274 VSIR MS4A2 LAMP3 CD38 LAG3 CCL22 PLAT LAIR2

Column: Table2.XLS-Table_S2-Unnamed_4
Caption: Click here for additional data file
Genes (23): CTLA4 GZMB CCND1 CCL1 TGFBR2 TAP1 BLK CXCR5 CD160 CD70 CD8B HLA-C IFIT2 CD209 AHR THEMIS2 SMAD2 CLEC5A CTSC TPSAB1 CD27 LGALS9 KDM6B

Column: Table2.XLS-Table_S2-Unnamed_5
Caption: Click here for additional data file
Genes (18): STAT4 CXCR6 LAPTM4B CCL13 CXCL2 BTLA MEGF9 CYBB IFIT3 CXCL10 CD244 CD28 IL3RA LGMN PDCD1LG2 TNFRSF9 ICOSLG GLYR1

Column: Table2.XLS-Table_S2-Unnamed_6
Caption: Click here for additional data file
Genes (16): FUCA1 IRF7 CD38 TFRC MNDA ICOS CD40LG CD274 NECTIN3 GATA3 CXCL13 CD79A PLAUR CCL14 HLA-DQB1 SLAMF1

Column: Table2.XLS-Table_S2-Unnamed_7
Caption: Click here for additional data file
Genes (17): F5 ICOS CTLA4 IRF8 CD79B RNF145 CXCL9 HLA-DQB2 IL26 TGFBR3 AIM2 ISG20 IL12RB2 NLRP12 CD80 GPNMB TNFSF14

Column: Table2.XLS-Table_S2-Unnamed_8
Caption: Click here for additional data file
Genes (16): TNFSF15 MX1 PADI4 NETO2 SLAMF1 FCRL1 LTA GNLY MMP7 HLA-DQA2 LILRA4 HAVCR2 TIGIT HS3ST2 IL11RA PDCD1LG2

Column: Table2.XLS-Table_S2-Unnamed_9
Caption: Click here for additional data file
Genes (16): MX2 ADAT2 TNFSF18 FCRL3 KLRD1 HLA-DQA1 GZMB CCL11 LGMN CSF2 ICAM1 TIGIT SELL PHEX LAG3 TNFRSF18

Column: Table2.XLS-Table_S2-Unnamed_10
Caption: Click here for additional data file
Genes (15): RSAD2 TNFRSF25 IL4I1 MX2 PLD4 CD70 IFNG TNFSF4 LAIR1 HVCN1 HLA-A IRF4 CHST2 MMP9 TRANK1

Column: Table2.XLS-Table_S2-Unnamed_11
Caption: Click here for additional data file
Genes (14): IL33 PTCRA TNFSF8 RALGPS2 TNFSF9 TNFRSF4 TM4SF19 HLA-DMA IL12A CXCL9 CTLA4 PRKCQ TIGIT TNFSF10

Column: Table2.XLS-Table_S2-Unnamed_12
Caption: Click here for additional data file
Genes (9): CXCL12 IL12B FCRL5 ICOSLG HLA-DOB TNFRSF8 TNFSF9 ANXA1 NFE2L3

Column: Table2.XLS-Table_S2-Unnamed_13
Caption: Click here for additional data file
Genes (8): TNFRSF9 LIMA1 CXCL10 HLA-DRB1 IRF1 TLR2 KIR3DL1 SIRPG

Column: Table2.XLS-Table_S2-Unnamed_14
Caption: Click here for additional data file
Genes (8): HFE PRF1 BMPER IL1R2 TNFSF14 PLA2G2D CD86 LPXN

Column: Table2.XLS-Table_S2-Unnamed_15
Caption: Click here for additional data file
Genes (7): STAT1 IL2RG HLA-B ITGA2 ICOS PDCD1 BMP8A

Column: Table2.XLS-Table_S2-Unnamed_16
Caption: Click here for additional data file
Genes (7): TBX21 HLA-DRB5 MX1 HSDL2 LAIR1 CCL5 CXCL11

Column: Table2.XLS-Table_S2-Unnamed_17
Caption: Click here for additional data file
Genes (6): LCK HMOX1 HTATIP2 IL21R HLA-DOA TNFRSF8

Column: Table2.XLS-Table_S2-Unnamed_18
Caption: Click here for additional data file
Genes (6): IL17B TRAF3IP3 TNFSF15 CD276 HLA-DPB1 FKBP1A

Column: Table2.XLS-Table_S2-Unnamed_19
Caption: Click here for additional data file
Genes (6): TIGIT TNFRSF9 TIRAP CD86 TNFRSF14 HLA-DRA

Column: Table2.XLS-Table_S2-Unnamed_20
Caption: Click here for additional data file
Genes (5): MAL IDO2 ILF2 CCR8 IL33

Column: Table2.XLS-Table_S2-Unnamed_21
Caption: Click here for additional data file
Genes (5): LTA LILRB1 PTGES CX3CR1 CD276

Column: Table2.XLS-Table_S2-Unnamed_22
Caption: Click here for additional data file
Genes (6): TNFRSF12A HLA-F CD40 SLC35F2 DOK2 CCR8

Column: Table2.XLS-Table_S2-Unnamed_23
Caption: Click here for additional data file
Genes (6): TNFSF12 SCARB1 IL21R CD6 HLA-G TNFRSF4

Column: Table2.XLS-Table_S2-Unnamed_24
Caption: Click here for additional data file
Genes (6): AHCYL1 CD14 CSF3 TNFSF14 PAG1 HLA-DMB

Column: Table2.XLS-Table_S2-Unnamed_25
Caption: Click here for additional data file
Genes (6): HLA-DPA1 TNFSF4 BLNK SOCS2 LAX1 HHLA2

Column: Table2.XLS-Table_S2-Unnamed_26
Caption: Click here for additional data file
Genes (5): PLEK ETV7 IFIT3 BMP3 CD244

Column: Table2.XLS-Table_S2-Unnamed_27
Caption: Click here for additional data file
Genes (5): RETNLB BCL2L1 CX3CL1 CD274 PIK3CD

Column: Table2.XLS-Table_S2-Unnamed_28
Caption: Click here for additional data file
Genes (5): SLAMF1 HAVCR2 BMP5 RRAGB IFIT2

Column: Table2.XLS-Table_S2-Unnamed_29
Caption: Click here for additional data file
Genes (5): ISG15 CD27 XCL1 CXCR2 ACSL4

Column: Table2.XLS-Table_S2-Unnamed_30
Caption: Click here for additional data file
Genes (5): CHRNA6 GPR171 BTLA TNFRSF10D OAS2

Column: Table2.XLS-Table_S2-Unnamed_31
Caption: Click here for additional data file
Genes (5): LGALS9 BATF BMP2 XCL2 REL

Column: Table2.XLS-Table_S2-Unnamed_32
Caption: Click here for additional data file
Genes (5): OAS3 TBX21 TMIGD2 LAX1 CXCL14

Column: Table2.XLS-Table_S2-Unnamed_33
Caption: Click here for additional data file
Genes (5): ADPRH CD44 CD2 CD28 CCL28

Column: Table2.XLS-Table_S2-Unnamed_34
Caption: Click here for additional data file
Genes (5): CD48 TNFRSF4 CD53 PPARG CXCL3

Column: Table2.XLS-Table_S2-Unnamed_35
Caption: Click here for additional data file
Genes (5): ANKRD10 TNFRSF25 BMP6 BST2 KLHL6

Column: Table2.XLS-Table_S2-Unnamed_36
Caption: Click here for additional data file
Genes (5): SLAMF6 OAS1 CCL21 CD274 CD40LG

Column: Table2.XLS-Table_S2-Unnamed_37
Caption: Click here for additional data file
Genes (5): ADORA2A CD40 CXCL9 NOX1 CASP1

Column: Table2.XLS-Table_S2-Unnamed_38
Caption: Click here for additional data file
Genes (5): VTCN1 LY75 PLA2G2A CCL23 SIT1

Column: Table2.XLS-Table_S2-Unnamed_39
Caption: Click here for additional data file
Genes (5): TNFRSF4 IFIT1 NPTN IL6 CD160

Column: Table2.XLS-Table_S2-Unnamed_40
Caption: Click here for additional data file
Genes (5): TNFRSF18 CD44 SSTR3 CD79A IFITM3

Column: Table2.XLS-Table_S2-Unnamed_41
Caption: Click here for additional data file
Genes (5): IL1RN IL17RD CD247 GRSF1 TNFSF18

Column: Table1.XLS-Supplementary_Table1-Table_S1_The_ferroptosis-related_gene_list
Caption: Click here for additional data file
Genes (59): HMGCR DPP4 EMC2 PHKG2 SLC1A5 SQLE ALOX12 GLS2 STEAP3 ALOX15 AKR1C1 ZEB1 HSBP1 GPX4 CHAC1 SAT1 CRYAB NOX1 ALOX5 GCLC NQO1 CD44 FDFT1 ACSF2 CARS1 TP53 AIFM2 RPL8 TFRC CISD1 HSPB1 MT1G PTGS2 PGD GSS CBS NFE2L2 GCLM SLC7A11 FADS2 FTH1 ACSL4 GOT1 HMOX1 NCOA4 ACSL3 ACACA LPCAT3 IREB2 G6PD ACO1 KEAP1 AKR1C2 ABCC1 AKR1C3 FANCD2 CS NFS1 PEBP1
